Paper: PMC3030599
Gene lists read by software from the paper's tables and supplementary files (Rummagene). Names were converted to human gene symbols, whatever the organism studied; row order is not kept.

Column: pone.0016572.s001.xls-Sheet1-Unnamed_1
Caption: a total of 286 genes whose expression was dysregulated by a factor of >2-fold (**Table S1**)  The list of significantly changed 286 entities (>2-fold)(XLS)  Click here for additional data file
Genes (217): ABCA5 ABCA8 ACKR3 ACTC1 ACVR2A ADAM23 ADAMTSL1 ADCY4 ADGRG1 ADH1A ADH1B ADIRF ADRB2 AFF3 AKR1C2 ANKRD1 APBB1IP APCDD1 APOD AQP1 AQP9 ARHGAP28 ATP8B2 BAALC BAIAP2L2 BCHE C1R C1S C8orf34 CA12 CAV1 CCN4 CCN5 CCND1 CD24 CDC50B CDH4 CFD CFH CGNL1 CHN1 CLEC12A CLEC2A CLIC2 CNIH3 COL15A1 COL4A1 COLEC12 COXFA4L3 CRABP2 CYGB CYP39A1 DACT1 DCN DEPTOR DIO2 DKK2 DPT EGFL6 ELAPOR2 ENPP1 EPDR1 FCRLA FCRLB FGF5 FLRT3 FMOD FOLR3 FOS FOSB FZD6 GABBR2 GIMAP2 GJA3 GLDN GMFG GPC4 GPRC5A GPX3 GRP GSTM3 GUCY1A1 HEPH HLA-B HLA-DRA HLA-DRB4 HLA-F HMGA1 HNMT HPRT1 HTR2B ID1 IGFBP2 IGFBP6 IGSF10 IGSF3 IL17RB IL1RAPL1 INMT IRF2BPL IRX6 ITGA1 ITGA2 ITGA3 ITGA6 ITGA8 JAM2 KIT KRT19 KRTAP1-3 KRTAP1-5 KRTAP2-1 KRTAP9-4 KRTAP9-8 LRRN4CL LSAMP MACIR MAF MAP3K7CL MATN2 MECOM MEOX2 MET MFAP4 MFAP5 MKX MLPH MMP1 MMP12 MMP27 MRAP2 MT1M MYLIP NCALD NCEH1 NCKAP5 NDP NES NFE2L3 NFKBIZ NKD2 NOTCH3 NOX4 NPAS1 NTN1 NUDT21 OSBPL10 OXTR PCOLCE2 PCP4 PDGFD PDGFRL PDPN PENK PHACTR3 PKD1L2 PLPP4 PODXL POLR1F PPARGC1A PPP2R2C PRUNE2 PTGER2 PTGS2 PTX3 RAC2 RASD2 RCAN2 RFTN2 RGCC RGS20 RGS4 RHOJ ROBO2 SACK1H SAMD5 SCARA3 SEMA6A SERINC2 SERPINB2 SERPINF1 SERTAD4 SFRP2 SFRP4 SGCD SGIP1 SLC1A3 SLC30A7 SLC39A8 SLC40A1 SLC7A14 SLCO2A1 SPOCD1 SPON1 SPRY1 STEAP3 SVEP1 SYTL2 TEX29 TFAP2A TFPI2 TGFA THBS4 TIPE3 TM4SF1 TMTC1 TMTC2 TNC TNFAIP6 TRPC6 TSPAN13 TSPAN18 TUBB3 TXNIP VSIR WNK4 WNT2
